Gene lists read by software from the paper's tables and supplementary files (Rummagene). Names were converted to human gene symbols, whatever the organism studied; row order is not kept.

Genes (11): KLF2 NFE2 ID1 EGR2 HLF CBFA2T3 IKZF1 ETV7 XBP1 HOXA2 BACH2
Column: 7402657.f3.xlsx-Supplementary_Table_x-Table_S2_The_enrichment_table_for_the_DETFs
Caption: . Supplementary Table S3: DEGs were significantly enriched in the target genes  Click here for additional data file

Genes (10): NFE2 HLF EGR2 ETV7 HOXA2 CBFA2T3 KLF2 XBP1 IKZF1 BACH2
Column: 7402657.f3.xlsx-Supplementary_Table_x-Unnamed_1
Caption: . Supplementary Table S3: DEGs were significantly enriched in the target genes  Click here for additional data file

Genes (72): FOXN1 NR1I2 LEF1 PAX4 NR1H4 TFAP2C FOXP2 PADI4 CYP26A1 NR2E3 PLAG1 TEF LMO2 FEV TEAD4 NHLH1 ETV4 NANOG MSX1 NFE2 IRF1 MYBL2 PDX1 SPI1 BCL3 PRDM1 TCF7 ESR2 HIF1A CBFA2T3 XBP1 EGR2 PPARG HOXA4 EOMES POU2F2 PAX6 ARID3A NKX3-1 HOXA2 IKZF1 KLF2 ATF3 PAX5 STAT1 FOXD1 FLI1 ESR1 FOS GATA3 SOX10 NR6A1 TFAP2A ETS1 FOXI1 BACH2 ETV7 HLF STAT4 POU3F1 HOXA5 FOXQ1 KLF1 CIITA EGR3 LYL1 PRRX2 FOXC1 MYBL1 PITX2 FOXP3 TP63
Column: 7402657.f2.xlsx-Supplementary_Table_S1-Table_S1_The_differentially_expressed_transcription_factors_in_the_comparisons
Caption: . Supplementary Table S2: 72 TFs significantly differentially expressed between the three groups  Click here for additional data file

Paper: PMC7468618
